Paper: PMC12558365
Source: Rummagene, which extracts columns of genes from supplementary tables. Genes are given as human symbols even where the study used another organism, and not in the table's order.

Column: supplementary_materials.pdf-0-Gene_Name
Genes (57): ADCY10, AK9, AKAP3, AKAP4, ARMC2, CATSPER1, CCDC146, CEP135, CEP78, CFAP206, CFAP43, CFAP44, CFAP47, CFAP58, CFAP61, CFAP65, CFAP69, CFAP70, DAZL, DNAH1, DNAH10, DNAH17, DNAH2, DNAH3, DNAH8, DNAI3, DNAL1, DNHD1, DRC1, DRC9, DZIP1, FSIP2, GAPDHS, IFT74, IQUB, KIF9, NPHP4, NSUN7, ODF2, PGK2, PRKD1, PRM1, PRM2, QRICH2, SEPTIN4, SLC26A3, SLC26A8, SLC9C1, SPAG17, SPEF2, STK33, TEKT2, TEKT3, TTC21A, TTC29, USP26, VDAC3

Column: supplementary_materials.pdf-2-HORMAD1
Genes (58): ACTL7A, ACTL9, AURKC, BRDT, BRWD1, CALR3, CCDC157, CCDC188, CCDC62, CEP112, CFAP52, DDX25, DMC1, DPY19L2, E2F1, FKBP6, HFM1, HOOK1, IFT140, IQCN, KATNB1, MEIOB, MFSD6L, MKRN2, PICK1, PLCZ1, PMFBP1, PRDM9, RNF212, SEPTIN12, SOHLH1, SPACA1, SPATA16, SPATA22, SPINK2, STAG3, STX2, SUN5, SYCE1, SYCP2, SYCP3, TAF4B, TAF7L, TDRD6, TDRD7, TDRD9, TENT5D, TEX11, TEX15, TNP1, TNP2, TSGA10, UBE2B, WT1, XRCC2, ZMYND15, ZPBP, ZSWIM7
